Paper: PMC2861125
Source: Rummagene, which extracts columns of genes from supplementary tables. Genes are given as human symbols even where the study used another organism, and not in the table's order.

Column: mv-v16-713.nxml--Exon
Genes (9): CRYAA CRYAB CRYBA1 CRYBB2 CRYGC CRYGD CRYGS GJA3 GJA8
